Paper: PMC3388349
Gene lists read by software from the paper's tables and supplementary files (Rummagene). Names were converted to human gene symbols, whatever the organism studied; row order is not kept.

Column: ANE2012-603253.nxml--Unnamed_2
Caption: Spanish Gypsy ancestry so far investigated. More examples of recurrent mutations are shown in **Table 3**  Mutations detected in a cohort of 54 patients by screening FANCA, FANCC, FANCE, FANCF and FANCGGeneFANCAFANCBFANCCFANCEFANCFFANCG
Genes (6): FANCA, FANCB, FANCC, FANCE, FANCF, FANCG
